Source: Rummagene, which extracts columns of genes from supplementary tables. Genes are given as human symbols even where the study used another organism, and not in the table's order.

Genes (263): ABCC4 ACTR3B ACVR1B ADCY1 ADGRB3 ADISSP AGAP3 AGTPBP1 AHDC1 AKAP1 AKR1B1 ALX3 ANGPTL4 ANKH ANKRD13B ANP32E ARPP21 ARRB2 ARSB ASAP1 ASS1 ATP13A1 ATP13A2 AURKAIP1 B4GALT2 BANF1 CABP7 CBS CCDC14 CCDC167 CD276 CEP83 CHGA CKB CKMT1A CLUH CNBP CNNM1 CNTLN COQ8A CPLX1 CPNE8 CREB5 CRISPLD2 CYB5A DAAM1 DBNDD1 DCBLD2 DCLK2 DDB1 DHTKD1 DIPK1B DNASE1 DUS1L DUSP16 DVL1 EDEM1 EFCAB6 EIF3K EIF3L EIF4EBP1 ELOB ERC2 ESPNL ESRRA EXOC6B EXOG EXT1 FAM13A FERMT2 FGD4 FOXC1 FOXO3 FSD1 GCN1 GLB1L2 GLDC GMDS GPC3 GRIP2 GRK6 GSE1 GTPBP3 GTPBP4 HGSNAT HIP1R HIVEP2 HLX HMGCR HS1BP3 HSF1 HSPA12A IFT54 IGFBP2 IPO5 IRF2BP2 ITSN1 KAZN KCNH5 KDM1A KIF1A KLHL17 KLHL21 LAPTM4B LETM1 LOC400499 LPAR3 LPP LRCH1 LRP5 LRP8 LSM4 LSR LYAR MAB21L2 MAST4 MDH2 MECR MED24 MINK1 MRPS23 MSI1 NCLN NCOA3 NCOA7 NDUFAF8 NDUFS7 NDUFV1 NEK11 NELFB NFIA NOC2L NPDC1 NR2F1 NRG3 NSMF NTRK2 NUB1 NUDT16 NUP205 OGDHL OSBPL3 OTOR PABPC4 PACS1 PARL PCDH7 PCSK6 PDLIM7 PEMT PLCB3 PODXL2 POLR1B POLR3E POLRMT PPIA PPIF PPM1G PPP1CC PPP1R13B PPP2R1A PRKAR2A PTGES2 PTMA PTPRU PWP2 PWWP2B RAB2A RAB8B RAD23A RAN RANBP17 RBM20 REEP2 REV3L RHOT2 RIOK1 RIT2 ROCK2 ROR1 RORA RPF2 RPL11 RPL15 RPL22 RPL35 RPL37A RPL38 RPLP0 RPS15 RPS16 RPS23 RRP1B SCUBE3 SDK1 SEMA6D SFRP1 SH3BP4 SIL1 SIX3 SLC16A10 SLC25A33 SLC25A39 SLC29A1 SLC29A2 SLC29A4 SLC35D4 SLC37A4 SLC44A5 SLC6A6 SLC75A1 SMARCD2 SMG6 SMPD4 SMS SNU13 SOX12 SPATA7 SPIN1 SPRY1 SPTBN2 SRM STC2 STRN SUSD5 TARBP1 TBC1D4 TBL1X TEAD1 THSD4 TJP1 TLE3 TOMM20 TPI1 TRAF7 TRIO TRMU TSPAN15 TTLL12 TUB TUBA1C TXNL4A TYK2 UBAC1 UBE2G2 UCP2 UNC13B UQCRH VDAC1 VEZT VOPP1 VSTM2L WASF3 WNK2 WNT3 WTIP XPO5 XPO6 ZHX2 ZNF121 ZNF385D ZNF598 ZNF692
Column: NIHMS1833565-supplement-6.xlsx-S5-7_hiconf_targetlist-Unnamed_1
Caption: introns, similar to what we found in mHippoE-2 cells and HEK293T cells (Figure 5A; **Table S5**)

Genes (1850): AACS ABCA3 ABCB10 ABCB7 ABCC1 ABCD4 ABHD12B ABHD14B ABHD17B ABHD17C ABHD2 ABL1 ABL2 ABR ABTB1 ABTB2 ABTB3 ACACA ACAD9 ACBD6 ACER3 ACIN1 ACKR4 ACO2 ACOT7 ACOX3 ACSF3 ACSL4 ACTB ACTN1 ADAM10 ADAM8 ADAMTS6 ADARB1 ADAT1 ADCY1 ADCY9 ADGRB3 ADGRL1 ADGRL2 ADIPOR2 ADK ADORA2A ADRM1 ADSS1 AEBP2 AFDN AFF1 AFG2A AGAP1 AGAP3 AGFG1 AGK AGMO AGO1 AGO2 AGO3 AGPAT3 AGPAT4 AGPS AGRN AGTPBP1 AHCY AHCYL2 AHDC1 AHI1 AIG1 AKAP1 AKAP10 AKAP13 AKAP5 AKAP8 AKAP8L AKIRIN1 AKT2 AKT3 ALDH7A1 ALPP ALX4 AMBRA1 AMD1 AMZ1 ANAPC7 ANGPTL7 ANK2 ANKH ANKLE2 ANKRD10 ANKRD11 ANKRD13C ANKRD13D ANKS1A ANKS1B ANKS6 ANO6 ANP32A ANXA11 ANXA4 ANXA6 AOC3 AP3B1 AP3D1 AP3S2 AP4S1 AP5Z1 APBB2 API5 APOA1 APP AQP1 AQP12A ARAP1 ARFGAP2 ARFIP1 ARHGAP1 ARHGAP12 ARHGAP17 ARHGAP21 ARHGAP22 ARHGAP26 ARHGAP39 ARHGDIA ARHGEF10 ARHGEF10L ARHGEF11 ARHGEF16 ARHGEF18 ARHGEF7 ARID1A ARID3B ARID4B ARL15 ARL6IP4 ARPP21 ARSB ARTN ASAH2 ASAP1 ASCC3 ASPSCR1 ASXL2 ATAD2B ATAD3A ATE1 ATF5 ATG16L2 ATG5 ATIC ATP11A ATP13A2 ATP13A3 ATP4B ATP5MGL ATP5PO ATP8B4 ATP9B ATXN10 ATXN2 ATXN2L ATXN7 ATXN7L1 AURKB AUTS2 B3GALNT2 BACH1 BAG3 BAIAP2 BAP1 BATF3 BAZ1B BBS1 BBX BCAP31 BCAR1 BCL2L11 BCL2L13 BCL6 BCL7B BCOR BCORL1 BCR BEND3 BEND4 BICD2 BIRC5 BLM BLTP2 BMP2K BMPR2 BMS1 BPTF BRAF BRCA1 BRD1 BRD2 BRF1 BRI3 BRIP1 BRWD3 BSCL2 BSDC1 BTBD10 BTBD2 C16orf86 C17orf107 C19orf47 C1orf159 C2orf42 C8orf34 C8orf82 C9orf85 CABIN1 CABP7 CACHD1 CACNA1D CACNA2D3 CACNG8 CACTIN CACUL1 CADM1 CAMK1 CAMK1D CAMKK2 CAMKMT CAMSAP1 CAMSAP2 CAMTA1 CAND1 CAPN15 CAPN2 CARD9 CARHSP1 CARM1 CBFA2T2 CBX7 CCDC12 CCDC138 CCDC14 CCDC154 CCDC157 CCDC167 CCDC18 CCDC6 CCDC61 CCDC74B CCDC77 CCDC85C CCDC88A CCDC97 CCNY CD2AP CD320 CDAN1 CDC27 CDC42BPA CDC42SE2 CDC6 CDCA7L CDH23 CDH24 CDK10 CDK16 CDK5RAP1 CDK5RAP2 CDK8 CDKAL1 CDKN2B CDON CDS2 CDYL CEACAM8 CEBPD CEBPG CELF2 CELF3 CELSR1 CENPI CENPM CENPN CENPT CEP112 CEP120 CEP128 CEP162 CEP164 CEP170B CEP192 CEP250 CEP83 CEP85 CERCAM CERK CERS6 CFDP1 CFL1 CFL2 CHCHD3 CHCHD6 CHD2 CHD6 CHD9 CHEK1 CHGA CHIC1 CHLSN CHMP4B CHRNA10 CHST11 CHST12 CHST14 CHST3 CHSY1 CIC CINP CISD3 CIT CLASRP CLCN3 CLCN7 CLDN10 CLIC1 CLK2 CLK3 CLPB CLPTM1L CLSTN1 CLUH CLYBL CMC1 CMIP CMTM3 CNIH2 CNNM2 CNOT10 CNP CNST CNTLN COA6 COA7 COBL COG3 COG7 COL4A5 COMMD10 COQ8A COTL1 CPNE1 CPNE8 CPSF4L CPT1B CRADD CREB3L2 CREB5 CREBBP CREBRF CRIP2 CRIPT CRK CRTC1 CRYBB3 CSDE1 CSE1L CSMD3 CSNK1G1 CSNK1G2 CSPP1 CSTPP1 CTBP2 CTCF CTDP1 CTDSPL CTIF CTNNBIP1 CTTN CUEDC1 CUL2 CUL4A CUX1 CXCL17 CYB5B CYB5R4 CYFIP1 CYP20A1 CYTH1 CYTH2 D2HGDH DAAM1 DACH2 DAG1 DAP3 DAPK3 DBN1 DBNDD1 DBNL DCAF4 DCAKD DCBLD2 DCLK2 DCLRE1C DCTD DCTN1 DCTN2 DCUN1D2 DCUN1D4 DDX10 DDX46 DEF8 DEGS1 DEK DENND1A DENND3 DENND4A DEPDC5 DEXI DFFA DGCR6L DGKH DGKZ DHCR24 DHDDS DHFR DHRS7B DHX29 DHX40 DIAPH2 DIP2A DIP2B DIP2C DLC1 DLG5 DLGAP1 DMAP1 DMD DNA2 DNAJB12 DNAJC3 DNAJC7 DNAL4 DNM2 DNMBP DNMT3A DNMT3B DNPEP DOCK1 DOCK11 DOCK4 DOCK5 DOCK7 DOCK9 DOT1L DPF1 DPF3 DPH6 DPH7 DPM2 DPP9 DPY19L1 DPYSL5 DRG1 DROSHA DTNA DTNBP1 DTYMK DUSP16 DUSP7 DVL1 DYM DYNC2H1 DYNC2I1 DYRK1A DZIP1 E2F3 EBF3 ECE1 ECHDC1 ECM2 ECT2 EDEM1 EDF1 EEA1 EEF2K EEIG1 EFCAB11 EFNA5 EHBP1 EIF1B EIF4EBP1 EIF4G3 ELAC2 ELF2 ELF4 ELK3 ELL ELOB ELOVL6 ELP3 ELP4 ELP6 ENOX1 EPB41 EPB41L2 EPB41L5 EPHA8 EPHB4 EPN1 EPS15 EPS15L1 ERBIN ERC1 ERC2 ERCC1 ERCC6L ERGIC1 ERI3 ERICH1 ERMARD ETNK1 ETV6 EVC EVC2 EXOC6B EXOSC2 EXOSC6 EXT1 EYA4 FAAP100 FAF1 FAF2 FAH FAM120B FAM156A FAM168A FAM171A1 FAM185A FAM50A FAM53B FAM8A1 FANCA FANCC FANCD2OS FANCE FANCI FANCL FARP2 FARSB FASN FBRSL1 FBXL17 FBXL20 FBXL4 FBXO21 FBXO28 FBXO32 FBXO34 FBXW11 FBXW4 FBXW7 FBXW8 FBXW9 FDPS FGF16 FGF7 FGFR1 FGFR2 FILIP1L FLNB FLYWCH1 FMNL2 FN3KRP FNBP4 FNDC3A FNDC3B FNIP2 FOXC1 FOXJ1 FOXK1 FOXK2 FOXN3 FOXO1 FOXP1 FRAS1 FRMD3 FRMD5 FRYL FSCN1 FSTL1 FTSJ1 FUNDC1 FYN FZR1 G6PC3 GABBR1 GADD45A GAK GALNT10 GALNT11 GALNT13 GALNT2 GAN GAPVD1 GARNL3 GATAD2A GATB GBE1 GBX2 GDF11 GDNF GDPD3 GET4 GFOD1 GFOD2 GGA3 GINS1 GINS2 GK3 GLB1L2 GLE1 GLG1 GLI2 GLI3 GLO1 GMDS GMPR GMPS GNA12 GNA15 GNAI2 GNAS GNB1L GNG4 GNRH1 GOLGA1 GOLM1 GON4L GOPC GOSR1 GPATCH8 GPC6 GPHN GPHRA GPN1 GPR107 GPR153 GPR21 GPR82 GPRASP3 GPT GRB2 GREB1L GRID2 GRIP2 GRK3 GRK6 GRM1 GSE1 GSPT1 GTF2I GTF2IRD1 GTF3C2 GTPBP4 GTSE1 GUCD1 GXYLT1 H6PD HACD1 HAS3 HDAC4 HDAC8 HDAC9 HDHD2 HDLBP HEATR9 HECTD1 HELLS HERC2 HHAT HIC2 HIGD1B HINFP HIP1 HIPK2 HIVEP1 HIVEP2 HIVEP3 HK2 HLCS HLF HMBS HMGXB4 HNRNPA2B1 HNRNPL HP1BP3 HS2ST1 HS6ST1 HS6ST2 HSD11B2 HSDL1 IDE IFFO1 IFT172 IFT27 IFT43 IFT52 IFT54 IFT81 IFT88 IGF1R IGFBP2 IGSF3 IKBKB IL18BP IL1RAPL2 IMMP1L IMMP2L INPP4A INPP5A INPP5E INPP5F INSR INTS2 INVS IPO11 IQGAP2 IQGAP3 IQSEC1 IRF2BP2 IRF4 ISL2 IST1 ISYNA1 ITCH ITGA8 ITGAE ITGB1BP1 ITGB1BP2 ITGB4 ITPR2 ITSN1 IZUMO4 JADE1 JADE3 JARID2 JMJD1C JMY KANK2 KAT8 KATNA1 KATNIP KAZN KCNH5 KCNIP2 KCNJ13 KCNK13 KCNK9 KCTD15 KCTD16 KCTD6 KDELR2 KDM4A KDM4B KDM4C KDM6A KIAA0319L KIAA0930 KIAA1191 KIAA1549 KIAA1671 KIAA1958 KIF13B KIF15 KIF1A KIF1B KIF27 KIF3B KIF7 KLF12 KLF2 KLF5 KLHDC4 KLHL13 KLHL2 KLHL20 KLHL23 KLHL25 KLHL26 KLHL29 KMT2A KMT2C KMT2E KNCN KNOP1 KNTC1 KPNA1 KPNA6 KRABD3 KSR1 LAMC1 LARGE1 LARP1 LAS1L LCLAT1 LDLR LDLRAP1 LETM1 LHFPL4 LHFPL6 LIMD1 LIMK2 LIN52 LLGL1 LMBR1 LMF1 LMNB1 LMO7 LPP LRBA LRCH1 LRIG1 LRIG2 LRP12 LRP6 LRP8 LRPPRC LRRC4 LRRC4C LRRC59 LRRC75A LRRC8B LRRC8D LRRFIP1 LRRN3 LRRTM4 LRSAM1 LSS LTBP4 LUC7L3 LXN LY96 LYAR LYPD6B LYPLAL1 LZTS2 MAB21L2 MACROD2 MACROH2A1 MAD1L1 MAEA MAF MAFA MAFG MAGI1 MAGI3 MALSU1 MAML1 MAML3 MAMLD1 MAN1A2 MAN2A2 MAN2B1 MANBAL MANF MAP1LC3B MAP2K3 MAP2K5 MAP3K11 MAP3K8 MAP4K4 MAPK1IP1L MAPKAP1 MARK1 MARK2 MARK4 MAST2 MAST4 MB21D2 MBNL1 MCM2 MCM6 MCPH1 MDFIC MDGA2 MDH1 MDM4 MDN1 MECOM MED15 MED27 MEF2D MEGF11 MEGF8 MEIS2 MEMO1 METRNL METTL15 METTL21A METTL22 MFN2 MFSD12 MFSD2B MGAT5 MGRN1 MGST2 MIB1 MICAL3 MIEF1 MIPOL1 MKRN1 MLF1 MLLT1 MLLT10 MLLT3 MLXIP MNAT1 MND1 MNT MOB2 MOCOS MOK MON2 MORN1 MPHOSPH9 MPP3 MPZL1 MRC2 MRE11 MRI1 MROH1 MRPL45 MRPS21 MRPS23 MRPS25 MRPS28 MRPS5 MRPS6 MSANTD1 MSL2 MSN MSRA MTA1 MTA2 MTCL2 MTERF4 MTG2 MTHFD1 MTHFD1L MTHFSD MTMR12 MTPAP MTR MTUS1 MTX3 MUC6 MVB12B MVD MVK MXD4 MXI1 MYCBP2 MYH11 MYH9 MYO10 MYO15A MYO1C MYO1D MYO5C MYO9B N4BP2L1 NACC2 NADK2 NAP1L4 NAPRT NAT8 NAT9 NBAS NCAPD3 NCAPH NCBP1 NCBP2 NCEH1 NCK2 NCKIPSD NCLN NCOA1 NCOA3 NCOA6 NCOA7 NCOR1 NCOR2 NCS1 NDC1 NDE1 NDEL1 NDRG1 NDRG3 NDST2 NDUFA10 NDUFAF2 NDUFAF8 NDUFB6 NDUFC1 NDUFS6 NDUFS7 NECTIN1 NEDD4 NEDD4L NEIL3 NEK6 NELFB NETO2 NF1 NF2 NFATC2IP NFATC3 NFIX NFKB2 NFX1 NHS NHSL3 NIBAN2 NIM1K NINL NKAIN2 NKRF NLGN1 NOTCH1 NOTCH2 NR2F1 NR3C1 NR3C2 NR6A1 NRK NRP2 NRXN3 NSD1 NSFL1C NSMF NSUN6 NT5C NT5DC3 NTN1 NTPCR NUAK1 NUB1 NUBPL NUDCD3 NUDT2 NUMBL NUP205 NUP210 NUP214 NUP35 NUP42 NUP50 NUP85 NVL NXN NXPH3 OCA2 OGDH OGDHL OGT OIT3 OLA1 OPHN1 ORAI3 OSBPL1A OSBPL3 OSBPL6 OTUD5 OXNAD1 P2RX4 PACS1 PACSIN2 PAFAH1B1 PAK4 PALD1 PALLD PAQR6 PAQR8 PARD3 PARD3B PARN PARP1 PARP8 PARVB PATJ PAWR PBX1 PBX3 PBX4 PCBP2 PCDH7 PCNT PCNX1 PCNX4 PCSK5 PCSK7 PDCD2L PDCD5 PDE10A PDE4DIP PDE8A PDGFC PDHA1 PDHB PDIA2 PDLIM2 PDPR PDS5A PDSS2 PDXK PEAK1 PEX14 PFKFB3 PGK1 PGM1 PGPEP1L PHACTR1 PHAF1 PHF1 PHF20 PHF21B PHF8 PHGDH PHKB PHKG1 PHOX2A PHTF2 PHYKPL PIAS3 PICALM PICK1 PID1 PIEZO1 PIGA PIGL PIGN PIGO PIGV PIH1D1 PIK3IP1 PIK3R2 PIK3R3 PIP4K2A PIP4K2B PIP5K1A PIP5K1C PISD PITPNB PJA2 PKD2 PKN1 PKNOX1 PKNOX2 PLA2G4C PLAC1 PLCB3 PLCG2 PLD6 PLEKHA8 PLEKHG5 PLEKHO1 PLN PLXNA3 PLXNB2 PMEPA1 PMS2 PNMA1 PNPLA7 POC1A PODXL POFUT2 POFUT3 POLA1 POLD1 POLL POLR1E POLR2A POLR3B POLR3E POM121C POMK POMT1 POU2F1 POU4F1 PPARD PPARGC1B PPIB PPIF PPIG PPM1E PPM1L PPP1CC PPP1R12A PPP1R12B PPP1R12C PPP1R15B PPP1R37 PPP2CB PPP2R2A PPP2R5C PPP2R5E PPP3CC PPP5C PPP6R2 PPP6R3 PRCC PRCP PRDM14 PRF1 PRKAG2 PRKAR2A PRKCE PRKD2 PRKDC PRLR PRMT3 PRMT7 PROSER1 PROSER3 PRPF18 PRPF3 PRPF6 PRPSAP2 PRR12 PRR22 PRR7 PRRC1 PRRC2B PRRG1 PRSS38 PSD3 PSMB7 PSMD6 PSMG2 PSMG4 PSPC1 PSPH PTBP2 PTCH2 PTER PTGFRN PTGR2 PTK7 PTOV1 PTPN1 PTPN11 PTPN14 PTPN2 PTPN23 PTPRF PTPRG PTPRJ PTPRS PTRHD1 PTTG1IP PUS7 PWP2 PWWP2B PXN QKI QTGAL R3HCC1L RAB11FIP3 RAB11FIP5 RAB1B RAB28 RAB2A RAB3GAP1 RAB40C RAB4A RAB8A RAB8B RABGAP1L RAC3 RAD51B RAD54L RAD54L2 RAF1 RAI1 RAI14 RANBP10 RANBP17 RANBP3 RANGAP1 RAP1GDS1 RAPGEF1 RAPH1 RARA RARS2 RASA2 RASA3 RASL11B RBBP8 RBFOX2 RBL1 RBM28 RBM33 RBM34 RBM4 RBM42 RBM4B RBM5 RBM6 RBMS3 RBPJ RBPMS2 RBX1 RCN1 RCOR1 RECQL5 REEP2 RELT RENBP RERE RFC5 RFT1 RGS11 RHBDD1 RHBDL3 RHOT2 RICTOR RIF1 RILPL1 RIMS2 RIN3 RIOK1 RLBP1 RMDN3 RNF10 RNF103-CHMP3 RNF123 RNF157 RNF168 RNF2 RNF220 RNF223 RNF32 RNF34 RNF40 RNFT1 RNPEP ROBO1 ROCK1 ROMO1 ROR1 ROR2 RORA RPA1 RPA2 RPE RPF2 RPL13 RPL32 RPL36 RPRD1A RPRD1B RPRD2 RPS6KA2 RPS6KA5 RPS6KC1 RPS9 RPTOR RRAS2 RREB1 RRP8 RSRC1 RTEL1 RUFY2 RUFY3 RUNX2 RUSC1 RUVBL1 RYBP SACK1C SACK1D SAMD14 SAMD4B SAP130 SAP30BP SASH1 SBF2 SCAF11 SCAP SCAPER SCARB1 SCARF2 SCFD2 SCGB3A1 SCMH1 SDC3 SDCBP2 SEC22A SEC31B SECISBP2 SELENON SELENOO SENP2 SENP6 SENP7 SEPTIN2 SEPTIN7 SEPTIN9 SERBP1 SERGEF SERPINB6 SERPIND1 SERPINF1 SESN1 SESN2 SESTD1 SETD2 SETD3 SETX SFMBT1 SFT2D3 SFXN1 SGK1 SGK3 SGPP1 SGSM3 SGTA SH2B2 SH3BGRL3 SH3BP1 SH3BP4 SH3KBP1 SH3PXD2B SHB SHH SHISA9 SHMT1 SHPRH SHQ1 SIK3 SIL1 SIMC1 SIN3B SIPA1L3 SIRT1 SKI SKP1 SLAIN2 SLC16A10 SLC16A8 SLC1A5 SLC20A2 SLC22A23 SLC24A1 SLC25A12 SLC25A26 SLC25A29 SLC25A37 SLC25A42 SLC25A51 SLC27A3 SLC29A1 SLC29A4 SLC35A2 SLC35D1 SLC35D4 SLC35E1 SLC35H1 SLC36A1 SLC38A10 SLC38A8 SLC39A11 SLC3A2 SLC41A3 SLC44A1 SLC44A4 SLC45A1 SLC45A4 SLC5A11 SLC6A8 SLC6A9 SLC71A1 SLC71A2 SLC7A1 SLC7A5 SLCO4A1 SLX4IP SLX9 SMAD3 SMAD6 SMAD7 SMAP2 SMARCA4 SMARCAL1 SMARCD3 SMG5 SMG6 SMG7 SMS SMURF1 SMURF2 SMYD3 SNAP47 SNAPC4 SND1 SNIP1 SNX18 SNX25 SNX27 SNX29 SNX30 SNX33 SNX6 SNX8 SOCS1 SOS2 SP3 SPAG4 SPATA2 SPATA7 SPDEF SPECC1 SPECC1L SPEN SPG7 SPHK2 SPIDR SPIN1 SPIRE1 SPOCK2 SPPL2B SPPL3 SPSB3 SPTBN2 SPTLC1 SREBF1 SREBF2 SRGAP2 SRPK1 SRPK2 SRSF4 SSBP3 SSBP4 SSH1 ST3GAL2 ST3GAL3 STAG1 STAG2 STARD13 STAT3 STAU1 STC2 STK24 STK25 STMP1 STRAP STRN STX17 STX18 STXBP3 STXBP4 SUGCT SUGP1 SUGT1 SULF1 SUPT3H SUSD1 SUSD2 SYAP1 SYNE2 SYNGR1 SYNGR3 SYNJ2 SZRD1 SZT2 TAB2 TACC1 TAF1 TAF3 TAF4B TANGO6 TAOK1 TAOK2 TBC1D10A TBC1D12 TBC1D13 TBC1D14 TBC1D22A TBC1D25 TBC1D4 TBC1D9 TBC1D9B TBCA TBCB TBCE TBL1X TCAP TCF12 TCF20 TCF25 TCF4 TCF7L1 TCF7L2 TCOF1 TCP11 TDRD3 TEAD1 TEAD4 TEF TENM1 TENM3 TET3 TEX10 TEX22 TFCP2 TFDP2 TGFBR1 THAP3 THOC2 THOP1 THRAP3 THSD4 TIAM1 TIMMDC1 TJP2 TKT TLE1 TLK1 TM9SF4 TMCC1 TMEM11 TMEM117 TMEM161A TMEM161B TMEM163 TMEM181 TMEM184B TMEM200B TMEM204 TMEM243 TMEM248 TMEM41B TMEM44 TMEM53 TMEM88 TMPPE TNFRSF4 TNIP2 TNRC18 TNRC6A TNRC6B TNRC6C TNXB TOM1 TOM1L2 TOMM20 TOMM40 TONSL TOP2B TP53BP2 TP53TG5 TPCN1 TPCN2 TPD52 TPGS1 TPST2 TRABD2B TRAF3 TRAF4 TRAF7 TRAIP TRAK1 TRAM2 TRAP1 TRAPPC10 TRAPPC3 TRAPPC6A TRAPPC9 TRIB1 TRIB3 TRIM24 TRIM62 TRIM8 TRIO TRIOBP TRIT1 TRMT5 TRMU TRPM7 TSC2 TSEN2 TSFM TSHZ1 TSHZ3 TSLIG3B TSPAN15 TSPAN4 TSPAN9 TTC13 TTC28 TTC33 TTC39C TTC7B TTLL11 TTLL3 TTYH3 TUBGCP3 TUBGCP4 TULP4 TUT1 TXNDC11 TYK2 TYW1 UACA UBA1 UBAP2 UBASH3B UBE2D1 UBE2E3 UBE2H UBE2O UBE2R2 UBE2U UBE3D UBE4B UBFD1 UBP1 UBR2 UBR3 UBR4 UBTD2 UBXN11 UCHL3 UCK1 UCK2 UCP2 UHRF2 UIMC1 ULK2 UNC13B UNK UQCC1 UQCR11 URB2 URGCP URI1 USP10 USP11 USP12 USP13 USP18 USP25 USP31 USP32 USP4 USP48 UST UVSSA VASN VAV2 VCF2 VEGFD VEZT VGLL4 VOPP1 VPS25 VPS37B VPS4A VPS51 VPS53 VWA8 WARS1 WASF1 WASF2 WASF3 WBP1L WDR20 WDR33 WDR37 WDR44 WDR45 WDR59 WDR70 WDR75 WDR90 WDSUB1 WHRN WIPF2 WNT5A WTIP WWC2 WWOX WWP2 XKR6 XKR8 XPO7 XPOT XPR1 XRCC3 XRCC6 XRN2 XXYLT1 YKT6 YTHDC2 YWHAG YY1 ZBED6 ZBTB17 ZBTB34 ZBTB43 ZBTB7A ZC3H14 ZC3H3 ZCCHC14 ZCCHC8 ZDHHC12 ZDHHC18 ZER1 ZFAND3 ZFHX2 ZFP41 ZFPM2 ZFR ZFYVE21 ZGPAT ZHX2 ZIC5 ZMIZ2 ZMYM1 ZMYM4 ZMYND8 ZNF169 ZNF182 ZNF236 ZNF280C ZNF280D ZNF296 ZNF362 ZNF414 ZNF526 ZNF536 ZNF609 ZNF618 ZNF644 ZNF664 ZNF7 ZNF721 ZNF750 ZNF787 ZNHIT3 ZNRF3 ZRANB3 ZSWIM5 ZSWIM7 ZXDC
Column: NIHMS1833565-supplement-3.xlsx-S2-3_shared_targets-Unnamed_1
Caption: in HEK293T cells that are present in two biological replicates (Figures 2A-2C and S2B; **Table S2**)

Genes (1045): AARS1 ABCD4 ABHD15 ABHD17A ABHD8 ABI2 ACAD9 ACIN1 ACLY ACSF3 ACTMAP ACTR2 ACTR3B ADAM11 ADAMTS13 ADARB1 ADAT2 ADD1 ADD2 ADORA2A AFF1 AGAP3 AGO2 AGPAT3 AGPAT4 AHCY AIMP2 AK1 AKAP1 AKAP8 AKAP8L AKIRIN2 AKT2 ALOX15 ALPK3 ALPP AMH AMOT ANAPC7 ANKRD11 ANKRD17 ANKRD40 ANKRD52 ANP32B AOC2 AP5Z1 APBB3 APOL5 ARAP1 ARHGAP8 ARHGAP9 ARHGDIA ARHGEF1 ARHGEF18 ARIH1 ARL17B ARL6IP4 ARMC8 ARRDC1 ARSA ASF1B ASIC3 ASIC4 ASPNAT ATF5 ATG16L2 ATG4B ATL2 ATP13A1 ATP2A2 ATP5PF ATXN10 ATXN1L ATXN2 AUTS2 AXIN1 B4GALT7 BAG3 BAP1 BAZ2A BBX BCAT2 BCL11A BCL2L13 BCOR BCORL1 BCS1L BEND3 BICRA BIRC5 BLM BMPR1A BRD1 BRD2 BRD9 BRI3 C12orf57 C15orf40 C16orf86 C17orf107 C19orf44 C19orf47 C19orf53 C21orf58 C3orf18 C6orf62 C8orf76 C8orf82 C9orf43 CACNB3 CACNG6 CACNG8 CALM3 CALML4 CAMK2B CAMKK2 CAMKMT CANX CAPN12 CARD9 CARS2 CASP8AP2 CBS CBX1 CBX2 CBX6 CBY1 CCDC12 CCDC157 CCDC97 CCNI CCNK CCNQ CD320 CD74 CDC42EP1 CDC42EP2 CDH23 CDK12 CDK16 CDK5R1 CDK5RAP3 CDK9 CDKN2A CDPF1 CDS2 CDYL CELF1 CELF5 CELSR3 CEND1 CENPA CENPM CEP43 CEP72 CERS1 CERS4 CFL1 CHAF1A CHD2 CHID1 CHRAC1 CHST3 CINP CISD3 CKMT1A CLCN1 CLCN7 CLDN10 CLEC2L CLIP3 CMIP CNBP CNFN CNOT6 CNTROB COMT COPS7B COQ10A COX19 COX6B2 COX8A CPNE1 CPSF4L CREB5 CRIP2 CRK CS CSE1L CSNK1D CSNK1E CSPG5 CSRP2 CSTF3 CTBP1 CTBP2 CTNND1 CTSD CTSH CTTN CUL1 CUL4B CUX1 CYBA CYTH1 CYTH2 DACH1 DAG1 DALRD3 DAZAP1 DBF4B DCAKD DCUN1D2 DDX17 DDX39A DDX42 DDX5 DDX55 DEF6 DEK DENND4A DGCR8 DHTKD1 DIP2A DIP2C DIPK1B DLG5 DNA2 DNAJB12 DNAJB6 DNAJC5 DNASE1 DND1 DNHD1 DNM2 DNMT1 DPAGT1 DPM2 DPP7 DPYSL2 DPYSL5 DRD4 DRG1 DRICH1 DROSHA DSE DSN1 DTNA DTYMK DYNC2I1 E2F1 E2F3 ECI1 EEF1A1 EEF1D EFCAB6 EFNA5 EHBP1 EHMT1 EIF2S3 EIF3G EIF3J EIF3K EIF3L EIF4B EIF4E EIF4EBP1 EIF4G1 ELAC2 ELK3 ELOB ELOVL6 ELP6 ENGASE EP300 EP400 EPHX3 EPN2 EPS8L2 ERCC2 ERF ERICH1 ERMARD ESPNL ESRRA EXOSC2 EXT1 EYA4 EZH2 FAAP100 FAM168A FAM174C FAM219B FAM222B FAM8A1 FANCA FANCE FANCG FAR1 FARP2 FASN FASTK FBXL18 FBXL19 FBXO17 FBXO4 FBXO46 FBXW9 FDX2 FES FGFR3 FKBP10 FKBP11 FLOT2 FMNL2 FNBP4 FNTA FOXC1 FOXK2 FOXO1 FOXP1 FOXRED1 FOXRED2 FRYL FSD1 FTL FUBP3 FUNDC1 FUS GABBR1 GAL3ST2 GALNT11 GALNT17 GANAB GATAD2A GATD1 GCNA GET4 GGA1 GGA2 GIGYF1 GINS4 GLO1 GLOD4 GM2A GMPPB GMPS GNA15 GNAS GNAZ GNB2 GNL3L GNPTG GNRH1 GOLGA3 GORASP2 GPC6 GPD1 GPI GPN1 GPR143 GPT GRAMD1A GRAMD2A GRB10 GREB1L GRIN2C GRIN3B GRK2 GRN GSR GTPBP2 GTPBP3 GTSF1L GUSB HAPLN3 HAPSTR1 HBQ1 HELLS HGS HIF1AN HIRA HIRIP3 HNRNPA2B1 HNRNPAB HNRNPC HNRNPD HNRNPF HNRNPH3 HNRNPL HOXA3 HOXB2 HOXB3 HOXB6 HOXB7 HOXB9 HOXC4 HOXC6 HOXD10 HOXD11 HOXD9 HRK HSPA8 HYOU1 IGF1R IGF2BP1 IGF2BP3 IKBKB IL11RA IL17C IL18BP IL34 ILF3 IMMP1L INO80E INPP4A INSR IP6K1 IP6K2 IRGQ ISCU ISL2 ITGAE ITPA ITPR2 IVD JADE1 JARID2 JMY JPT2 JRK KANSL1 KANSL3 KCNC3 KDELR1 KDELR3 KDM3B KDM5C KIF2A KLC3 KLHDC10 KLHDC4 KLHL10 KLRG2 KMT2A KMT2B KMT2C KMT2D KPNB1 LARP1 LHFPL4 LHFPL5 LIMS1 LINC02210-CRHR1 LMNB1 LRATD2 LRPAP1 LRPPRC LRRC24 LRRC45 LRRC59 LRRC73 LRRC75B LSM12 LSR LSS LTB4R2 LTBP4 LUC7L LUC7L2 LUC7L3 MACROH2A1 MAF MAGI1 MALSU1 MAML1 MAN2C1 MAP2K2 MAP2K7 MAP3K15 MAPK1IP1L MAPK8IP2 MATR3 MAU2 MAZ MBD3 MBD6 MC1R MCM3 MCM3AP MCM5 MCRIP1 MCRIP2 MDN1 MECOM MECP2 MED13 MED15 MED6 MEGF8 MEIS2 MEPCE MESD METTL15 MGAT5 MINK1 MITD1 MKRN1 MLLT1 MLXIPL MOB2 MOGS MPG MPHOSPH9 MPND MPRIP MPV17 MRNIP MRPL16 MRPL21 MRPL45 MRPS25 MRS2 MSANTD1 MSH6 MSI2 MSX1 MTA1 MTCL2 MTG1 MTHFD1L MTHFD2 MTMR1 MXD3 MYBBP1A MYBL2 MZF1 NAA10 NAA25 NACA NACAD NCAPG2 NCBP2 NCKIPSD NCLN NCOR1 NDOR1 NDST1 NDUFAF3 NDUFAF8 NDUFB7 NDUFS6 NDUFV1 NDUFV3 NECAB3 NELFB NFATC3 NFE2L1 NFKB2 NFS1 NGB NKRF NOP9 NPDC1 NPLOC4 NPM1 NPTN NR2F2 NR2F6 NR6A1 NSD1 NSD2 NSMCE3 NSMF NUB1 NUDT16 NUMBL NUP205 NUP210 NUP85 NXF1 NXPH3 ODAD3 ORAI3 OTUB1 P4HB PABPC1L PABPN1 PAF1 PAFAH1B1 PAM16 PANK2 PATZ1 PBX3 PCBD2 PCBP2 PCDHGC5 PCMT1 PCNP PCSK7 PDCD2L PDLIM2 PEX26 PFN1 PGGHG PGPEP1L PHC3 PHF8 PHKG1 PHKG2 PHRF1 PHYHD1 PHYKPL PICK1 PIGO PIGQ PIGW PIK3R2 PINLYP PITPNA PKM PKMYT1 PLA2G4C PLCB3 PLD3 PLD6 PLXNA1 PML PMM2 PODNL1 POGLUT2 POLB POLD1 POLR1B POLR3E POM121 POM121C POU4F1 PPCDC PPDPF PPIA PPIG PPIL2 PPP1R12C PPP1R27 PPP1R37 PPP1R3E PPP2R1A PPP6R2 PPRC1 PRAM1 PRF1 PRICKLE3 PRKAG1 PRKAR1A PRKD2 PRKDC PRMT2IP PRPF18 PRPF6 PRPF8 PRR14L PRRC1 PRRT2 PSAT1 PSENEN PSMC3IP PSMD8 PSMG2 PSMG3 PSMG4 PTBP1 PTGES3 PTGR2 PTPRG PTPRS PTRHD1 PUM2 PUS1 PUS7 PYCR1 PYM1 QPCTL QRICH1 QSER1 QTRT1 R3HCC1L RAB11FIP3 RAB11FIP5 RAD51B RAF1 RAI1 RANBP3 RANGAP1 RASL10B RBBP6 RBM14 RBM15B RBM26 RBM3 RBM4 RBM42 RBM4B RBM6 RECQL5 REV3L RFT1 RFWD3 RFXANK RHBDD3 RHEB RHNO1 RHOF RNF10 RNF138 RNF208 RNF38 RNF4 RNF40 RNFT1 RNH1 ROBO1 ROGDI RPL13 RPL26 RPL32 RPL36 RPL38 RPLP0 RPRD1B RPS13 RPS15 RPS15A RPS16 RPS19 RPS19BP1 RPS9 RRP36 RRP9 RTN3 RUNX2 SAE1 SAMD1 SAMD4B SAPCD1 SAR1A SARM1 SBF1 SCAF1 SCAF11 SCAF8 SCAMP4 SCAP SCARB1 SCD SDCBP2 SEC22C SEC31B SEC61A2 SECISBP2 SELENOO SENP2 SEPTIN2 SERPIND1 SETD1A SETD2 SETD5 SETD6 SETD7 SF1 SFI1 SFMBT2 SFT2D1 SFT2D3 SFXN3 SH2B3 SH3GLB2 SHB SHH SIDT2 SIGMAR1 SIN3A SIRT7 SIVA1 SKA2 SLAIN1 SLC19A1 SLC1A5 SLC20A1 SLC24A1 SLC25A10 SLC25A16 SLC25A37 SLC25A39 SLC26A6 SLC29A1 SLC33A2 SLC35H1 SLC37A3 SLC37A4 SLC38A1 SLC39A3 SLC39A5 SLC3A2 SLC5A3 SLC7A1 SLC7A6OS SLIT2 SLITRK5 SLX9 SMAD6 SMARCB1 SMARCC1 SMG6 SMIM22 SMURF2 SND1 SNRNP70 SNX17 SNX33 SNX5 SOX12 SPATA25 SPATA33 SPC24 SPDEF SPEM1 SPG7 SPHK1 SPMIP1 SPOUT1 SPPL2B SPSB3 SREBF1 SRPK1 SRSF3 SRSF6 SS18L1 SSR1 SSR4 ST3GAL2 STAB1 STAG1 STAG2 STAU1 STC2 STH STK11 STK16 STK24 STK25 STK35 STOML3 STOX1 STRAP STX10 STYXL1 SUGP2 SULF1 SUMF2 SUN1 SUN2 SUOX SUSD2 SYMPK SYNCRIP SYNGR1 TACC3 TACO1 TAF15 TAF1D TAMM41 TAOK1 TAOK2 TBC1D10B TBC1D4 TBCA TBKBP1 TBL1X TBL1XR1 TBX1 TCAP TCEA2 TCF20 TCFL5 TCTA TEKTIP1 TEX10 TEX22 TEX261 TFRC TGOLN2 THAP11 THOC2 THOC5 THOP1 THTPA TIMM13 TIMM22 TIMP3 TKT TLE3 TLE4 TMA7 TMEM101 TMEM127 TMEM147 TMEM177 TMEM181 TMEM184B TMEM248 TMEM259 TMEM88 TNFRSF6B TNRC6B TOM1 TONSL TOP3A TOP3B TOP6BL TP53 TPCN1 TPD52L2 TPI1 TPSG1 TPTEP2-CSNK1E TRADD TRAP1 TRIM16 TRIM28 TRIM65 TRIM71 TRIO TRIOBP TRIR TRMT61A TRMT61B TRUB2 TSSK6 TTC28 TTC31 TTLL3 TUB TUBB4A TUG1 TUT1 TVP23C TXN2 TXNDC15 TXNRD2 TYK2 TYRO3 UBA1 UBE2D3 UBE2E3 UBE2K UBE2N UBE2V1 UBE2V2 UBE3C UBFD1 UBR5 UBTD2 UCKL1 UCP2 UFSP1 UNK USF2 USP10 USP11 USP13 USP22 USP31 UVSSA VAMP2 VEGFA VHL VPS16 VPS29 VPS53 VSIG2 WASF1 WDR13 WDR27 WDR4 WDR44 WDR45B WDR5 WDR6 WDR83 WDR90 WIPF2 WIPI2 WNK2 WRNIP1 WWOX XBP1 XIAP XKR6 XPO1 XPOT XRCC2 XRCC3 XYLB XYLT2 YTHDF1 YWHAE YWHAQ YY1 ZACN ZBTB35 ZBTB7A ZC3H14 ZC3HAV1L ZDHHC3 ZFAND6 ZFHX3 ZFP41 ZFTA ZFTRAF1 ZFX ZMIZ2 ZNF207 ZNF254 ZNF275 ZNF276 ZNF280C ZNF282 ZNF3 ZNF337 ZNF346 ZNF500 ZNF518A ZNF580 ZNF621 ZNF629 ZNF638 ZNF646 ZNF747 ZNF783 ZNF865 ZNHIT3 ZRANB3 ZSWIM6 ZXDC
Column: NIHMS1833565-supplement-3.xlsx-S2-6_HEK293T_m6ACLIP-Unnamed_10
Caption: in HEK293T cells that are present in two biological replicates (Figures 2A-2C and S2B; **Table S2**)

Genes (1052): AARS1 ABCD4 ABHD15 ABHD17A ABHD8 ABI2 ACAD9 ACIN1 ACLY ACSF3 ACTMAP ACTR2 ACTR3B ADAM11 ADAMTS13 ADARB1 ADAT2 ADD1 ADD2 ADORA2A AFF1 AGAP3 AGO2 AGPAT3 AGPAT4 AHCY AHRR AIMP2 AK1 AKAP1 AKAP8 AKAP8L AKIRIN2 AKT2 ALOX15 ALPK3 ALPP AMH AMOT ANAPC7 ANKRD11 ANKRD17 ANKRD40 ANKRD52 ANP32B AOC2 AP5Z1 APBB3 APOL5 ARAP1 ARHGAP8 ARHGAP9 ARHGDIA ARHGEF1 ARHGEF18 ARIH1 ARL17B ARL6IP4 ARMC8 ARRDC1 ARSA ASF1B ASIC3 ASIC4 ASPNAT ATF5 ATG16L2 ATG4B ATL2 ATP13A1 ATP2A2 ATP5PF ATXN10 ATXN1L ATXN2 AUTS2 AXIN1 B4GALT7 BAG3 BAP1 BAZ2A BBX BCAT2 BCL11A BCL2L13 BCOR BCORL1 BCS1L BEND3 BICRA BIRC5 BLM BMPR1A BRD1 BRD2 BRD9 BRI3 C10orf95 C12orf57 C15orf40 C16orf86 C17orf107 C19orf44 C19orf47 C19orf53 C21orf58 C3orf18 C6orf62 C8orf76 C8orf82 C9orf43 CACNB3 CACNG6 CACNG8 CALM3 CALML4 CAMK2B CAMKK2 CAMKMT CANX CAPN12 CARD9 CARS2 CASP8AP2 CBS CBX1 CBX2 CBX6 CBY1 CCDC12 CCDC157 CCDC97 CCNI CCNK CCNQ CD320 CD74 CDC42EP1 CDC42EP2 CDH23 CDK12 CDK16 CDK5R1 CDK5RAP3 CDK9 CDKN2A CDPF1 CDS2 CDYL CELF1 CELF5 CELSR3 CEND1 CENPA CENPM CEP43 CEP72 CERS4 CFL1 CHAF1A CHD2 CHID1 CHRAC1 CHST3 CINP CISD3 CKMT1A CLCN1 CLCN7 CLDN10 CLEC2L CLIP3 CMIP CNBP CNFN CNOT6 CNTROB COMT COPS7B COQ10A COX19 COX6B2 COX8A CPNE1 CPSF4L CREB5 CRIP2 CRK CS CSE1L CSNK1D CSNK1E CSPG5 CSRP2 CSTF3 CTBP1 CTBP2 CTNND1 CTSD CTSH CTTN CUL1 CUL4B CUX1 CYBA CYTH1 CYTH2 DACH1 DAG1 DALRD3 DAZAP1 DBF4B DCAKD DCUN1D2 DDX17 DDX39A DDX42 DDX5 DDX55 DEF6 DEK DENND4A DGCR8 DHTKD1 DIP2A DIP2C DIPK1B DLG5 DNA2 DNAJB12 DNAJB6 DNAJC5 DNASE1 DND1 DNHD1 DNM2 DNMT1 DPAGT1 DPM2 DPP7 DPYSL2 DPYSL5 DRD4 DRG1 DRICH1 DROSHA DSE DSN1 DTNA DTYMK DYNC2I1 E2F1 E2F3 ECI1 EEF1A1 EEF1D EFCAB6 EFNA5 EHBP1 EHMT1 EIF2S3 EIF3G EIF3J EIF3K EIF3L EIF4B EIF4E EIF4EBP1 EIF4G1 ELAC2 ELK3 ELOB ELOVL6 ELP6 ENGASE EP300 EP400 EPHX3 EPN2 EPS8L2 ERCC2 ERF ERICH1 ERMARD ESPNL ESRRA EXOSC2 EXT1 EYA4 EZH2 FAAP100 FAM168A FAM174C FAM219B FAM222B FAM8A1 FANCA FANCE FANCG FAR1 FARP2 FASN FASTK FBXL18 FBXL19 FBXO17 FBXO4 FBXO46 FBXW9 FDX2 FES FGFR3 FKBP10 FKBP11 FLOT2 FMNL2 FNBP4 FNTA FOXC1 FOXK2 FOXO1 FOXP1 FOXRED1 FOXRED2 FRYL FSD1 FTL FUBP3 FUNDC1 FUS GABBR1 GAL3ST2 GALNT11 GALNT17 GANAB GATAD2A GATD1 GCNA GDF1 GET4 GGA1 GGA2 GIGYF1 GINS4 GLO1 GLOD4 GM2A GMPPB GMPS GNA15 GNAS GNAZ GNB2 GNL3L GNPTG GNRH1 GOLGA3 GORASP2 GPC6 GPD1 GPI GPN1 GPR143 GPT GRAMD1A GRAMD2A GRB10 GREB1L GRIN2C GRIN3B GRK2 GRN GSR GTPBP2 GTPBP3 GTSF1L GUSB HAPLN3 HAPSTR1 HBQ1 HELLS HGS HIF1AN HIRA HIRIP3 HNRNPA2B1 HNRNPAB HNRNPC HNRNPD HNRNPF HNRNPH3 HNRNPL HOXA3 HOXB2 HOXB3 HOXB6 HOXB7 HOXB9 HOXC4 HOXC6 HOXD10 HOXD11 HOXD9 HRK HSPA8 HYOU1 IGF1R IGF2BP1 IGF2BP3 IKBKB IL11RA IL17C IL18BP IL34 ILF3 IMMP1L INO80E INPP4A INSR IP6K1 IP6K2 IRGQ ISCU ISL2 ITGAE ITPA ITPR2 IVD JADE1 JARID2 JMY JPT2 JRK KANSL1 KANSL3 KCNC3 KDELR1 KDELR3 KDM3B KDM5C KIF2A KLC3 KLHDC10 KLHDC4 KLHL10 KLRG2 KMT2A KMT2B KMT2C KMT2D KPNB1 LARP1 LHFPL4 LHFPL5 LIMS1 LINC02210-CRHR1 LMNB1 LRATD2 LRPAP1 LRPPRC LRRC24 LRRC45 LRRC59 LRRC73 LRRC75B LSM12 LSR LSS LTB4R2 LTBP4 LUC7L LUC7L2 LUC7L3 MACROH2A1 MAF MAGI1 MALSU1 MAML1 MAN2C1 MAP2K2 MAP2K7 MAP3K15 MAPK1IP1L MAPK8IP2 MATR3 MAU2 MAZ MBD3 MBD6 MC1R MCM3 MCM3AP MCM5 MCRIP1 MCRIP2 MDN1 MECOM MECP2 MED13 MED15 MED6 MEGF8 MEIS2 MEPCE MESD METTL15 MGAT5 MINK1 MITD1 MKRN1 MLLT1 MLXIPL MOB2 MOGS MPG MPHOSPH9 MPND MPRIP MPV17 MRNIP MRPL16 MRPL21 MRPL45 MRPS25 MRS2 MSANTD1 MSH6 MSI2 MSX1 MTA1 MTCL2 MTG1 MTHFD1L MTHFD2 MTMR1 MXD3 MYBBP1A MYBL2 MZF1 NAA10 NAA25 NACA NACAD NCAPG2 NCBP2 NCKIPSD NCLN NCOR1 NDOR1 NDST1 NDUFAF3 NDUFAF8 NDUFB7 NDUFS6 NDUFV1 NDUFV3 NECAB3 NELFB NFATC3 NFE2L1 NFKB2 NFS1 NGB NKRF NOP9 NPDC1 NPEPL1 NPLOC4 NPM1 NPTN NR2F2 NR2F6 NR6A1 NSD1 NSD2 NSMCE3 NSMF NUB1 NUDT16 NUMBL NUP205 NUP210 NUP85 NXF1 NXPH3 ODAD3 ORAI3 OTUB1 P4HB PABPC1L PABPN1 PAF1 PAFAH1B1 PAM16 PANK2 PATZ1 PBX3 PCBD2 PCBP2 PCDHGC5 PCMT1 PCNP PCSK7 PDCD2L PDLIM2 PEX26 PFN1 PGGHG PGPEP1L PHC3 PHF8 PHKG1 PHKG2 PHRF1 PHYHD1 PHYKPL PICK1 PIGO PIGQ PIGW PIK3R2 PINLYP PITPNA PKM PKMYT1 PLA2G4C PLCB3 PLD3 PLD6 PLXNA1 PML PMM2 PODNL1 POGLUT2 POLB POLD1 POLR1B POLR2A POLR2J2 POLR3E POM121 POM121C POU4F1 PPCDC PPDPF PPIA PPIG PPIL2 PPP1R12C PPP1R27 PPP1R37 PPP1R3E PPP2R1A PPP6R2 PPRC1 PRAM1 PRF1 PRICKLE3 PRKAG1 PRKAR1A PRKD2 PRKDC PRMT2IP PRPF18 PRPF6 PRPF8 PRR14L PRRC1 PRRC2B PRRT2 PSAT1 PSENEN PSMC3IP PSMD8 PSMG2 PSMG3 PSMG4 PTBP1 PTGES3 PTGR2 PTPRG PTPRS PTRHD1 PUM2 PUS1 PUS7 PYCR1 PYM1 QPCTL QRICH1 QSER1 QTRT1 R3HCC1L RAB11FIP3 RAB11FIP5 RAD51B RAF1 RAI1 RANBP3 RANGAP1 RASL10B RBBP6 RBM14 RBM15B RBM26 RBM3 RBM4 RBM42 RBM4B RBM6 RECQL5 REV3L RFT1 RFWD3 RFXANK RHBDD3 RHEB RHNO1 RHOF RNF10 RNF138 RNF208 RNF38 RNF4 RNF40 RNFT1 RNH1 ROBO1 ROGDI RPL13 RPL26 RPL32 RPL36 RPL38 RPLP0 RPRD1B RPS13 RPS15 RPS15A RPS16 RPS19 RPS19BP1 RPS9 RRP36 RRP9 RTN3 RUNX2 SAE1 SAMD1 SAMD4B SAPCD1 SAR1A SARM1 SBF1 SCAF1 SCAF11 SCAF8 SCAMP4 SCAP SCARB1 SCD SDCBP2 SEC22C SEC31B SEC61A2 SECISBP2 SELENOO SENP2 SEPTIN2 SERPIND1 SETD1A SETD2 SETD5 SETD6 SETD7 SF1 SFI1 SFMBT2 SFT2D1 SFT2D3 SFXN3 SH2B3 SH3GLB2 SHB SHH SIDT2 SIGMAR1 SIN3A SIRT7 SIVA1 SKA2 SLAIN1 SLC19A1 SLC1A5 SLC20A1 SLC24A1 SLC25A10 SLC25A16 SLC25A37 SLC25A39 SLC26A6 SLC29A1 SLC33A2 SLC35H1 SLC37A3 SLC37A4 SLC38A1 SLC39A3 SLC39A5 SLC3A2 SLC5A3 SLC7A1 SLC7A6OS SLIT2 SLITRK5 SLX9 SMAD6 SMARCB1 SMARCC1 SMG6 SMIM22 SMURF2 SND1 SNRNP70 SNX17 SNX33 SNX5 SOD2 SOX12 SPATA25 SPATA33 SPC24 SPDEF SPEM1 SPG7 SPHK1 SPMIP1 SPOUT1 SPPL2B SPSB3 SREBF1 SRPK1 SRSF3 SRSF6 SS18L1 SSR1 SSR4 ST3GAL2 STAB1 STAG1 STAG2 STAU1 STC2 STH STK11 STK16 STK24 STK25 STK35 STOML3 STOX1 STRAP STX10 STYXL1 SUGP2 SULF1 SUMF2 SUN1 SUN2 SUOX SUSD2 SYMPK SYNCRIP SYNGR1 TACC3 TACO1 TAF15 TAF1D TAMM41 TAOK1 TAOK2 TBC1D10B TBC1D4 TBCA TBKBP1 TBL1X TBL1XR1 TBX1 TCAP TCEA2 TCF20 TCFL5 TCTA TEKTIP1 TEX10 TEX22 TEX261 TFRC TGOLN2 THAP11 THOC2 THOC5 THOP1 THTPA TIMM13 TIMM22 TIMP3 TKT TLE3 TLE4 TMA7 TMEM101 TMEM127 TMEM147 TMEM177 TMEM181 TMEM184B TMEM248 TMEM259 TMEM88 TNFRSF6B TNRC6B TOM1 TONSL TOP3A TOP3B TOP6BL TP53 TPCN1 TPD52L2 TPI1 TPSG1 TPTEP2-CSNK1E TRADD TRAP1 TRIM16 TRIM28 TRIM65 TRIM71 TRIO TRIOBP TRIR TRMT61A TRMT61B TRUB2 TSSK6 TTC28 TTC31 TTLL3 TUB TUBB4A TUG1 TUT1 TVP23C TXN2 TXNDC15 TXNRD2 TYK2 TYRO3 UBA1 UBE2D3 UBE2E3 UBE2K UBE2N UBE2V1 UBE2V2 UBE3C UBFD1 UBR5 UBTD2 UCKL1 UCP2 UFSP1 UNK USF2 USP10 USP11 USP13 USP22 USP31 UVSSA VAMP2 VEGFA VHL VPS16 VPS29 VPS53 VSIG2 WASF1 WDR13 WDR27 WDR4 WDR44 WDR45B WDR5 WDR6 WDR83 WDR90 WIPF2 WIPI2 WNK2 WRNIP1 WWOX XBP1 XIAP XKR6 XPO1 XPOT XRCC2 XRCC3 XYLB XYLT2 YTHDF1 YWHAE YWHAQ YY1 ZACN ZBTB35 ZBTB7A ZC3H14 ZC3HAV1L ZDHHC3 ZFAND6 ZFHX3 ZFP41 ZFTA ZFTRAF1 ZFX ZMIZ2 ZNF207 ZNF254 ZNF275 ZNF276 ZNF280C ZNF282 ZNF3 ZNF337 ZNF346 ZNF500 ZNF518A ZNF580 ZNF621 ZNF629 ZNF638 ZNF646 ZNF747 ZNF783 ZNF865 ZNHIT3 ZRANB3 ZSWIM6 ZXDC
Column: NIHMS1833565-supplement-3.xlsx-S2-6_HEK293T_m6ACLIP-Unnamed_11
Caption: in HEK293T cells that are present in two biological replicates (Figures 2A-2C and S2B; **Table S2**)

Paper: PMC9472474 (part 2 of 3)
